Source: Rummagene, which extracts columns of genes from supplementary tables. Genes are given as human symbols even where the study used another organism, and not in the table's order.

Genes (36): SLC45A2, PKP1, KCNJ3, TYRP1, SOSTDC1, TRPM1, SMIM43, TYR, DCT, BTC, ZNF536, NCCRP1, PAX6, SLC35D3, PMEL, TMEM151A, HSD17B2, CPXM2, SLC6A20, POSTN, GPNMB, CHRNA3, SLC16A8, RELN, TRPM3, ELN, OR2I1, COL1A1, PTGDS, RLBP1, SERPINE3, ERICH5, DRD4, OC90, UPK3B, SFRP5
Column: szae047_suppl_supplementary_table_s2.pdf-0-TTR

Genes (47): TMEM119, COL3A1, TNNT2, SERTAD4, MYH6, MYL3, UNC45B, ADAMTS14, ITGA11, TGFBI, FGF14, LUM, MXRA5, MYLK3, PRRX1, C1QTNF3, HSPB7, TECRL, COL5A1, ACTG2, NNMT, MOXD1, THBS1, HOXD10, MYL7, FN1, MYH7, THBS2, TNNI1, COL6A3, ITGBL1, BGN, IGFL3, KRT17, HOXD11, SIX1, TRIL, DCN, MB, FAP, CTHRC1, MFAP5, MYBPC3, ISLR, TNC, COL1A2, MYL4
Column: szae047_suppl_supplementary_table_s2.pdf-1-ENSG00000111799; szae047_suppl_supplementary_table_s2.pdf-1-COL12A1

Genes (48): IL25, SRL, SLC18A1, ESAM, IGF2, IRX4, MMP9, COL22A1, MAFB, DLL4, CREG2, SMYD1, PLVAP, CD34, CARTPT, BMP5, CSRP3, MYOM1, GATA4, FITM1, BCL6B, NEBL, SEMA3G, ERG, REN, SHE, SMPX, MYOZ2, NKX2-5, CKM, ACVRL1, RXRG, CDH5, CBLN1, ACTC1, COX6A2, GJA4, MYOCD, THBD, DLK1, TRH, CNTNAP4, TRIM55, HLX, HRC, TNNC1, KCNJ5, ACTN2
Column: szae047_suppl_supplementary_table_s2.pdf-2-ENSG00000122367; szae047_suppl_supplementary_table_s2.pdf-2-LDB3

Genes (48): SOX17, KLRC3, FCER1G, MMRN2, NPR3, ALOX5AP, CD3E, CCL3, LTB, ITGAX, NKG7, GZMA, CCL5, PRF1, INS-IGF2, ITGB7, PTPN7, DIPK2B, CD48, IL2RB, MYCT1, KLRB1, CD3D, RHBDL3, FGR, TPSB2, IL2RG, FLT4, GNLY, NCR3, GZMB, SIGLEC6, SOX7, HOXB9, CTSW, FCN3, HEY1, DEPTOR, LST1, ARHGAP30, RUNX3, BIN2, TPSAB1, HCST, TYROBP, RAC2, C5AR2, SLFN12L
Column: szae047_suppl_supplementary_table_s2.pdf-3-ENSG00000125810; szae047_suppl_supplementary_table_s2.pdf-3-CD93

Genes (19): CD86, CD5, CD4, CD7, NCR3, KLRK1, CD163, THY1, PECAM1, IL2RB, KIT, CD14, SPN, CD28, CD47, ALCAM, CD34, CD38, PTPRC
Column: szae047_suppl_supplementary_table_s3.pdf-0-Name_antigen_-_conjugated_Abs

Genes (19): MYL2, NEUROD1, BEST1, DNMT3B, CD34, NKX2-5, MYL4, AFP, DCX, CLDN19, ATP1B1, ACTN2, NPNT, FGF2, ALB, NANOG, MYH7, MITF, MYH6
Column: szae047_suppl_supplementary_table_s4.pdf-0-ACTA2_SMA

Paper: PMC11386223
